Gene lists read by software from the paper's tables and supplementary files (Rummagene). Names were converted to human gene symbols, whatever the organism studied; row order is not kept.

Genes (8): ANGPTL3 APOB APOC3 HMGCR LPL NPC1L1 PCSK9 PPARA
Column: Table1.XLSX-Table_S1-Table_S1_Lipid-lowering_drugs_target-related_lipid_traits_and_gene_position
Caption: Click here for additional data file

Genes (7): ANGPTL3 APOB APOC3 HMGCR LPL NPC1L1 PCSK9
Column: Table1.XLSX-Table_S2-Table_S2_Instrumental_variables_of_lipid-lowering_drugs; Table1.XLSX-Table_S4-Table_S4_Positive_control_results_of_effect_of_lipid-lowering_drugs_on_coronary_heart_disease
Caption: Click here for additional data file

Genes (6): APOB APOC3 HMGCR LPL NPC1L1 PCSK9
Column: Table1.XLSX-Table_S5-Table_S5_MR_analysis_of_effect_of_lipid-lowering_drugs_on_risk_of_lung_cancer_overall; Table1.XLSX-Table_S6-Table_S6_MR_analysis_of_effect_of_lipid-lowering_drugs_on_risk_of_lung_cancer_in_ever-smokers; Table1.XLSX-Table_S7-Table_S7_MR_analysis_of_effect_of_lipid-lowering_drugs_on_risk_of_lung_cancer_in_never-smokers; Table1.XLSX-Table_S8-Table_S8_MR_analysis_of_effect_of_lipid-lowering_drugs_on_risk_of_lung_squamous_cell_carcinoma; Table1.XLSX-Table_S9-Table_S9_MR_analysis_of_effect_of_lipid-lowering_drugs_on_risk_of_lung_adenocarcinoma; and 5 more
Caption: Click here for additional data file

Paper: PMC10687161
